Paper: PMC3724868
Source: Rummagene, which extracts columns of genes from supplementary tables. Genes are given as human symbols even where the study used another organism, and not in the table's order.

Column: pone.0069496.s003.xls-Ven-downdown_txt-Unnamed_3
Caption: downregulated by both treatments, and 44 were upregulated by both treatments (Table S1 and **S2**)  Genes upregulated by Pre-miR-376c and siGRB2-2. (XLS)  Click here for additional data file
Genes (26): ACTL8 ARHGAP28 CACNB4 CLU COLEC10 DGKB DPF3 GATA4 GLYAT GPC6 GRM4 H2BC18 HSD17B6 KREMEN1 LILRA4 MANSC4 MAS1 OTC PKHD1 QKI SLA2 SLC22A7 SPATA31C2 STAG3 TRIM22 TUBAL3

Column: pone.0069496.s002.xls-Ven-downdown_txt-Unnamed_3
Caption: 41 genes were downregulated by both treatments, and 44 were upregulated by both treatments (**Table S1**)  Genes downregulated by Pre-miR-376c and siGRB2-2. (XLS)  Click here for additional data file
Genes (26): ASGR1 BPIFB4 CA11 CAPN5 CARTPT CEMIP2 CNIH3 CYP27C1 DDX25 DIPK2B FILIP1 GMFG GPA33 HOXA7 IL1B LARGE1 LRTM1 MCTP1 MEI1 MMP9 MSANTD3-TMEFF1 NFAM1 P2RY12 SCG5 VNN1 XDH
